Paper: PMC1626465
Source: Rummagene, which extracts columns of genes from supplementary tables. Genes are given as human symbols even where the study used another organism, and not in the table's order.

Column: 1465-9921-7-130.nxml--Gene
Caption: candidate genes and summarise the evidence for a genetic basis to COPD (see Table **2**)  Some genetic polymorphisms relevant in COPDMMP9MMP1MMP12TIMP2SERPINA3GSTP1GSTM1SOD3EPHX1HMOX1TNFαTGFβGCIL13SFTPB
Genes (13): EPHX1, GC, GSTM1, GSTP1, HMOX1, IL13, MMP1, MMP12, MMP9, SERPINA3, SFTPB, SOD3, TIMP2
